Source: Rummagene, which extracts columns of genes from supplementary tables. Genes are given as human symbols even where the study used another organism, and not in the table's order.

Genes (16): CD14, IL12A, IL6, ITGAM, ITGB2, TICAM1, TIRAP, TLR10, TLR2, TLR5, TLR6, TLR7, TLR9, TNFRSF11B, TOLLIP, TRAF6
Column: 13287_2014_Article_450.nxml--Gene_symbol
Caption: The DAVID pathway database [**2**]  Up- and downregulated genes from microarray gene ontology analysis comparing MSC (control) and MSC/EC (test)CCL23CCL15IL1RL1IL8IL1BPECAM1CDH5CXCR4TLR1TLR3TLR4TLR8LY96/MD-2MYD88TICAM2/TRAMIRAK1IRAK4

Genes (15): CCL15, CCL23, CDH5, CXCL8, CXCR4, IL1B, IL33R, IRAK1, IRAK4, MYD88, PECAM1, TLR1, TLR3, TLR4, TLR8
Column: 13287_2014_Article_450.nxml--Gene_symbol_1

Paper: PMC4445275
